Paper: PMC13541685
Gene lists read by software from the paper's tables and supplementary files (Rummagene). Names were converted to human gene symbols, whatever the organism studied; row order is not kept.

Column: Table2.xlsx-Table_S2-Immunecheckpoint-related_immune_signature
Genes (23): BTLA TIGIT CTLA4 LGALS3 PVR THBD CD86 TNFRSF14 ZBTB20 CD80 ILDR1 KCNH2 CD200 CD28 TLR4 PDCD1 LGALS9 FOXP3 ICOS USPL1 HMGB1 HMGB2 AGER

Column: DataSheet5.pdf-0-C1
Genes (5): C6 C5 C3 C2 C9

Column: DataSheet5.pdf-0-C1_1; DataSheet5.pdf-1-Unnamed_3; DataSheet5.pdf-2-Unnamed_1; DataSheet5.pdf-2-C1; DataSheet5.pdf-3-Unnamed_1
Genes (6): C4A C6 C2 C3 C7 C5

Column: DataSheet5.pdf-1-Unnamed_0
Genes (6): C6 C4A C7 C3 C2 C9

Column: DataSheet5.pdf-1-Unnamed_6; DataSheet5.pdf-2-Unnamed_6
Genes (7): C4A C9 C6 C2 C5 C7 C3

Column: DataSheet5.pdf-3-Unnamed_4
Genes (6): C2 C4A C3 C5 C9 C6

Column: DataSheet5.pdf-3-C2
Genes (5): C4A C7 C5 C3 C6

Column: DataSheet6.pdf-0-CLDN4; DataSheet6.pdf-2-CLDN4; DataSheet6.pdf-3-CLDN4
Genes (18): SPRR2E SPRR2A KRT6C LCN2 ITGA5 DEFB4A COL1A2 LAMC2 SLPI LYPD3 KRT6B SPRR1B COL6A2 SPRR2D COL1A1 TIMP1 FN1 KRTDAP

Column: DataSheet6.pdf-0-CLDN4_1; DataSheet6.pdf-2-CLDN4_1; DataSheet6.pdf-3-CLDN4_1
Genes (15): SLPI COL6A2 TIMP1 KRT6C LYPD3 ITGA5 COL1A2 KRTDAP DEFB4A LAMC2 SPRR2D SPRR1B COL1A1 LCN2 SPRR2A

Column: DataSheet6.pdf-0-CLDN4_2; DataSheet6.pdf-2-CLDN4_2; DataSheet6.pdf-3-CLDN4_2
Genes (16): COL6A2 KRT6B SPRR2E FN1 DEFB4A ITGA5 SPRR2D KRTDAP COL1A2 LAMC2 KRT6C SLPI SPRR1B COL1A1 SPRR2A LCN2

Column: DataSheet6.pdf-4-CLDN4; DataSheet6.pdf-4-CLDN4_1; DataSheet6.pdf-4-CLDN4_2
Genes (7): SPRR2A SPRR2E KRT6C SPRR2D DEFB4A SPRR1B LCN2

Column: DataSheet6.pdf-5-CLDN4
Genes (16): COL1A2 SPRR2A LYPD3 DEFB4A COL6A2 LCN2 ITGA5 SPRR2D KRTDAP COL1A1 CLDN4 SLPI KRT6C TIMP1 LAMC2 SPRR1B

Column: DataSheet6.pdf-5-CLDN4_1
Genes (17): LCN2 SPRR2E KRT6C ITGA5 COL6A2 CLDN4 KRT6B LAMC2 SLPI SPRR1B DEFB4A COL1A2 FN1 SPRR2D COL1A1 SPRR2A KRTDAP
